Paper: PMC5762365 (part 7 of 13)
Gene lists read by software from the paper's tables and supplementary files (Rummagene). Names were converted to human gene symbols, whatever the organism studied; row order is not kept.

Column: oncotarget-08-111866-s003.xlsx-liver_tumor-ID
Caption: (cancer over primary) which are involved in cancer and invasiveness and reverses these differences (**Supplementary Table 6**)
Genes (1671): AAMP, AASS, ABCA1, ABCA2, ABCC10, ABCC2, ABCC3, ABCC4, ABCC5, ABCC6, ABCD1, ABHD3, ABT1, ACAA1, ACAA2, ACAD9, ACADSB, ACADVL, ACO1, ACO2, ACOT7, ACOT8, ACP1, ACSL1, ACTB, ACTG1, ACTR10, ACTR1A, ACTR2, ACTR5, ACVR1B, ACYP2, ADAM17, ADAM19, ADAM9, ADARB1, ADD1, ADGRA3, ADH5, ADIPOR2, ADRA2C, AFDN, AFF1, AFF4, AGAP3, AGFG1, AGFG2, AGGF1, AGO2, AGO4, AGRN, AGTPBP1, AHCTF1, AHDC1, AHNAK, AIFM1, AIFM2, AIG1, AKAP13, AKAP8L, AKAP9, AKNA, AKR1B10, AKR1C1, ALCAM, ALDH4A1, ALDH9A1, ALG8, ALMS1, AMER1, AMT, ANAPC16, ANGEL1, ANKIB1, ANKRA2, ANKRD10, ANKRD12, ANKRD17, ANKRD27, ANLN, ANP32B, ANP32E, ANTXR2, ANXA2, ANXA3, ANXA9, AP1G1, AP1G2, AP1M2, AP3D1, AP3S1, AP4E1, APC, APEX1, APOE, APOL1, ARAP1, AREL1, ARFGAP1, ARFGEF2, ARGLU1, ARHGAP21, ARHGAP35, ARHGDIA, ARHGEF11, ARHGEF12, ARHGEF2, ARHGEF28, ARHGEF3, ARHGEF40, ARID1A, ARID2, ARID4B, ARID5B, ARIH1, ARK2N, ARL4D, ARL6IP1, ARMC5, ARNT, ARPC1A, ARPC5, ARSD, ARSL, ARVCF, ASAH1, ASAP2, ASAP3, ASF1B, ASH1L, ASPH, ASPM, ASPSCR1, ASRGL1, ASS1, ATAD2, ATAD3B, ATAD5, ATAT1, ATF2, ATF5, ATF6, ATG16L1, ATG2B, ATG9A, ATIC, ATM, ATN1, ATP11A, ATP11B, ATP2A2, ATP5ME, ATP5PF, ATP6V0A1, ATRN, ATRX, ATXN2, ATXN7L3B, AURKA, AURKB, AVL9, AXIN1, AXIN2, AXL, B2M, B3GLCT, B4GALT5, BAG5, BAX, BAZ1A, BAZ2A, BAZ2B, BBS10, BCAR1, BCAS3, BCL2L12, BCL9L, BCR, BCS1L, BDP1, BHLHE40, BICRAL, BIRC5, BLTP1, BLTP2, BLTP3A, BLZF1, BMAL2, BMI1, BMPR2, BNIP2, BPTF, BRD10, BRD7, BRMS1L, BRWD1, BRWD3, BSDC1, BSG, BTAF1, BTBD1, BTBD7, BTRC, BUB1B, C11orf68, C1S, C2CD5, C3, C5, CACFD1, CACTIN, CACYBP, CAD, CAMK2G, CAMSAP3, CAMTA1, CAP2, CASD1, CASKIN2, CASP2, CAST, CAVIN1, CBFA2T2, CBX3, CBX6, CBX8, CC2D1A, CCAR1, CCDC12, CCDC138, CCDC82, CCDC92, CCN1, CCNA2, CCNB1, CCNB1IP1, CCND1, CCND3, CCNDBP1, CCNG1, CCNT1, CCNT2, CCT6A, CCT8, CDC20, CDC42BPA, CDC42BPB, CDC45, CDC73, CDCA3, CDH1, CDIN1, CDK2, CDK5, CDK5RAP1, CDKN1A, CDKN1B, CDKN3, CEBPB, CELSR2, CEMIP2, CENPA, CENPF, CENPV, CEP120, CEP164, CEP250, CEP350, CERT1, CES2, CFAP97, CFDP1, CHCHD10, CHD1L, CHD6, CHD7, CHDH, CHMP7, CHORDC1, CHTF18, CHTOP, CHUK, CIC, CIT, CKAP5, CKS1B, CLASP1, CLASP2, CLCC1, CLCN3, CLCN5, CLDN4, CLEC16A, CLIC1, CLINT1, CLK1, CLK3, CLMN, CLTC, CLU, CMTM6, CNDP2, CNNM2, CNOT1, CNOT4, CNOT9, COASY, COCH, COL16A1, COL18A1, COL1A1, COL9A2, COMT, COPG1, COPS5, COPS7A, COQ8A, COTL1, CPEB4, CPNE3, CREB3, CREB3L2, CRELD1, CRELD2, CRTC3, CRY1, CRYBG3, CSDE1, CSE1L, CSF1, CSGALNACT2, CSNK1E, CSNK1G1, CSNK2B, CTHRC1, CTNNA1, CTPS1, CTSA, CTSC, CTSD, CTTN, CUL5, CUL9, CUX1, CWF19L2, CYFIP2, DAAM1, DAG1, DALRD3, DAP3, DAPK1, DARS2, DAXX, DBI, DCAF8, DCBLD2, DCTN4, DCTPP1, DDX17, DDX27, DDX42, DECR1, DENND2B, DENND4C, DENND5B, DGCR6L, DHCR24, DHCR7, DHODH, DHRS7B, DICER1, DIDO1, DIP2A, DIP2B, DIS3, DIS3L2, DKC1, DLAT, DLG1, DLG5, DMD, DMKN, DMTN, DNAJA1, DNAJC10, DNAJC13, DNAJC15, DNAJC2, DNAJC4, DNM1L, DNMT3A, DNTTIP2, DOCK1, DOT1L, DPP4, DPP8, DPP9, DPY19L3, DPY19L4, DROSHA, DSN1, DST, DTNBP1, DTX3L, DTX4, DUSP11, DUSP3, DYNC1H1, DYNLL1, DYRK4, DZIP3, E2F1, ECI2, EEF1A1, EEF1E1, EEF2, EEF2K, EFCAB11, EFNB1, EFR3A, EGFR, EGLN1, EHBP1, EHBP1L1, EHMT2, EI24, EIF2AK2, EIF2AK4, EIF3A, EIF3E, EIF4B, EIF4G3, EIF5B, ELL2, EMC9, EML4, EMSY, ENAH, ENC1, ENDOD1, ENGASE, ENPP1, ENTPD6, EOGT, EPB41L1, EPHA2, EPHX2, EPRS1, EPS8L2, EPS8L3, ERAP1, ERAP2, ERBB2, ERBB3, ERBIN, ERRFI1, ESPN, ETV4, ETV5, EVPL, EXOC1, EXOC6B, EXOC8, EXOSC4, EXT2, EZH2, FAF1, FAH, FAM107B, FAM13B, FAM171A1, FAM193A, FAM20C, FAM217B, FARP1, FARP2, FARSA, FASN, FASTKD5, FAT1, FBXO2, FBXO21, FBXW7, FCGRT, FCHSD2, FER, FERRY3, FGFR1, FGFR4, FIG4, FKBP10, FKBP15, FKBP2, FLCN, FLNA, FLNB, FNBP4, FNDC3B, FNIP1, FNIP2, FOXJ2, FOXK1, FOXP1, FOXQ1, FOXRED1, FRAS1, FRYL, FSTL3, FXR1, FZR1, GADD45A, GALE, GAMT, GAPVD1, GARRE1, GARS1, GAS2L3, GATAD2B, GBA2, GBE1, GCC2, GCFC2, GCLC, GCN1, GDE1, GDI2, GET1, GET3, GFM1, GIGYF1, GIGYF2, GLTP, GLUD1, GLUD2, GNA13, GNAQ, GNAS, GNL3, GNPNAT1, GNPTAB, GOLGA3, GOLGA4, GOLGB1, GOLIM4, GOLPH3, GOLPH3L, GON4L, GORASP2, GOT1, GPAA1, GPAM, GPATCH4, GPKOW, GPRC5C, GPT2, GPX2, GRB10, GRB2, GRPEL1, GSK3B, GSR, GSTK1, GSTO1, GTF3C5, GTF3C6, GTSE1, H3-3B, H3-5, H6PD, HADHA, HAGH, HAUS8, HBS1L, HCFC1, HDAC1, HDAC7, HDHD2, HDLBP, HEATR5B, HECTD1, HECTD4, HEG1, HELZ, HES6, HEXB, HGS, HIF1A, HIPK3, HIRA, HIVEP1, HK2, HLA-C, HLA-E, HLTF, HMGA2, HMGB1, HMGCR, HMGCS1, HMGXB3, HNRNPA1, HNRNPA2B1, HNRNPAB, HNRNPK, HNRNPM, HNRNPUL1, HNRNPUL2, HOOK3, HPN, HPS3, HPS5, HS2ST1, HSP90AA1, HSPA5, HSPBP1, HSPD1, HSPG2, HTATSF1, HTRA2, HUWE1, IARS1, IARS2, ICAM1, ICE1, ICE2, ID3, IDE, IDH1, IFITM3, IFNAR1, IFNGR1, IFRD1, IFT122, IFT52, IFT74, IFT81, IGF1R, IGF2, IGF2R, IGFBP2, IGHMBP2, IGSF8, IL6R, IL6ST, ILF2, ILKAP, IMPDH2, INF2, ING5, INPP4A, INPP5D, INPP5F, INSR, INTS1, INTS2, INTS6, IPO7, IPO8, IQGAP1, IQGAP2, IQGAP3, IRGQ, ITGB5, ITPR2, ITPR3, ITPRID2, IVD, IVNS1ABP, JAK1, JARID2, JDP2, JMJD1C, JMY, JUN, KANK1, KANSL2, KAT6A, KAT6B, KAT8, KATNIP, KBTBD7, KDM3B, KDM4B, KDM5C, KDM6B, KHDC4, KHNYN, KIAA0319L, KIAA1217, KIAA1671, KIDINS220, KIF15, KIF16B, KIF20B, KIF21A, KIF23, KIF3C, KIF4A, KIFC1, KLF10, KLF13, KLHDC2, KLHDC8B, KLHL36, KMT2A, KMT2C, KMT2D, KMT2E, KMT5A, KNL1, KNTC1, KPNA6, KPNB1, KRAS, KREMEN1, KRT10, KTN1, L3MBTL2, LAMA5, LAMB1, LAMC1, LAMTOR2, LARP1B, LARP4B, LARS1, LATS1, LATS2, LBR, LDHA, LETM1, LGALS3, LHFPL2, LIPA, LMAN1, LMNA, LMNB2, LONP1, LPP, LRCH3, LRIG3, LRP1, LRP3, LRP5, LRP6, LRP8, LRPAP1, LRPPRC, LRRC1, LRRC42, LRRC47, LRRC59, LRRC61, LRRC8B, LRRC8D, LRRFIP1, LRSAM1, LSG1, LSM5, LYAR, LYPLA1, LYRM1, MACROH2A1, MAD1L1, MAGI1, MALT1, MAML1, MAN1A1, MAN2A1, MAOB, MAP1LC3B, MAP1S, MAP2K3, MAP2K7, MAP3K11, MAP4K3, MAP4K4, MAP7D1, MAPDA, MAPK12, MAPK6, MAPK8, MAPK8IP3, MAPRE1, MARCHF6, MARF1, MARK4, MARS1, MAST2, MAST3, MAT2A, MAVS, MBD2, MBD3, MBD5, MBD6, MBIP, MBP, MCCC2, MCM3, MCM3AP, MCM4, MCM6, MCM7, MCPH1, MCUR1, MDH1, MDM2, MDN1, MEAF6, MED13, MED13L, MED16, MED24, MEF2A, MEGF8, MEGF9, MERTK, MET, MEX3C, MFN2, MGAT1, MGAT5, MGME1, MGMT, MGRN1, MIA3, MICAL2, MICAL3, MIER1, MINK1, MISO1, MLH1, MLXIP, MLXIPL, MMAB, MMP14, MMUT, MON2, MORC2, MPHOSPH9, MPI, MPZL3, MRAS, MRFAP1, MRNIP, MRPL43, MRPL9, MRPS18A, MRPS28, MRPS35, MRTFA, MRTFB, MSH3, MSH6, MSI2, MST1, MT2A, MTA2, MTCL1, MTHFD1, MTHFD1L, MTMR3, MTNAP1, MTOR, MTR, MTSS2, MTX3, MVD, MYADM, MYBBP1A, MYC, MYCBP2, MYH10, MYO10, MYO1C, MYO1E, MYO5B, MYO5C, MYO6, MYRF, N4BP2L2, NAA15, NAA25, NAB1, NACA, NAGLU, NAP1L4, NARF, NASP, NAT10, NAV2, NBEAL2, NBN, NBR1, NCAPD3, NCAPG, NCBP1, NCEH1, NCKAP5L, NCLN, NCMAP, NCOA2, NCOA3, NCOA6, NCOA7, NCOR1, NCOR2, NCS1, NDRG1, NDRG2, NDST1, NDUFA10, NDUFB11, NEDD4, NEK6, NENF, NES, NF1, NFAT5, NFATC3, NFIX, NFKB1, NFKBIE, NFKBIL1, NFRKB, NHSL1, NHSL3, NIBAN2, NIPA1, NKD1, NLK, NME1, NOA1, NOL10, NOP16, NOP56, NOP58, NOTUM, NPAT, NPC1, NPLOC4, NPM1, NQO1, NQO2, NR1D1, NR2F6, NRF1, NSD2, NSD3, NT5E, NUB1, NUCB2, NUFIP1, NUFIP2, NUMA1, NUP188, NUP205, NUP210, NUP37, NUP58, NUP85, NUP98, NXPE3, OCLN, ODC1, OGA, OGDH, OGFOD3, OGT, ORAI3, ORC6, OS9, OSBPL11, OSBPL2, OSBPL8, OSGIN1, OSGIN2, OXR1, P4HB, PA2G4, PAAF1, PABPC1L, PACS2, PAICS, PALLD, PAM, PAN2, PAN3, PANK2, PANK3, PAPOLA, PARD3, PARP1, PARP10, PARP14, PATJ, PAWR, PAXBP1, PBXIP1, PCCA, PCIF1, PCK2, PCSK6, PCYT2, PDCD11, PDHA1, PDIA4, PDS5A, PEAK1, PEX1, PEX16, PEX26, PEX5, PFAS, PFKFB2, PFKL, PFKP, PFN1, PGM1, PHC3, PHF20, PHF20L1, PHF3, PHF8, PHGDH, PHIP, PHLDA1, PHLDB1, PIAS3, PIAS4, PIBF1, PIDD1, PIEZO1, PIK3CA, PIK3CB, PIK3R1, PIKFYVE, PITPNB, PITPNM1, PITRM1, PKD2, PKN2, PKP4, PLCG1, PLD1, PLD3, PLEC, PLEKHA7, PLEKHG2, PLEKHO1, PLK1, PLK2, PLOD3, PLS1, PLXNA1, PLXNB1, PML, PMPCA, PMVK, PNISR, PNRC1, POC1B, POGK, POGZ, POLA1, POLDIP3, POLR1B, POLR2F, POLR2M, POLR3B, POLR3D, POP1, POR, POT1, PPA2, PPARA, PPFIBP1, PPID, PPIL1, PPM1G, PPM1H, PPOX, PPP1R15B, PPP1R21, PPP1R37, PPP1R9A, PPP2CA, PPP2R1A, PPP2R1B, PPRC1, PRC1, PRDM2, PRELID1, PREPL, PRKAB2, PRKAR1A, PRKD3, PRKDC, PROSER1, PRP4K, PRPF3, PRPF38B, PRPF6, PRPF8, PSAP, PSD4, PSEN1, PSKH1, PSMC2, PSMC5, PSMD11, PSMD12, PSMD14, PSMD2, PSMD4, PSPH, PTAR1, PTER, PTGR3, PTOV1, PTP4A3, PTPN1, PTPN2, PTPN21, PTPRA, PTPRF, PTPRG, PTPRS, PTPRU, PTRH2, PTTG1, PUDP, PUF60, PYGL, QARS1, QRICH1, R3HDM1, RAB14, RAB23, RAB33B, RAB3GAP1, RAB3GAP2, RAB40B, RAB4A, RAB8B, RABGAP1L, RABGGTB, RAD21, RAD50, RAF1, RALA, RALGAPB, RALGPS2, RALY, RAN, RANBP2, RANBP6, RAP1GAP2, RAPGEF1, RAPGEF2, RARS2, RASA1, RASA2, RASAL2, RASSF1, RBAK, RBBP4, RBBP6, RBFA, RBL2, RBM10, RBM12B, RBM14, RBM22, RBM26, RBM33, RBPJ, RC3H2, RCBTB1, RCL1, RCOR1, RCOR3, RECQL, RECQL5, REEP2, RELA, RELCH, RER1, REST, RETSAT, RFC2, RFC3, RFK, RFX5, RGL2, RGMB, RGP1, RHBDD2, RHOBTB1, RHPN2, RIC8B, RICTOR, RIGI, RIOK2, RIOK3, RIPK1, RIPK2, RMDN1, RNF130, RNF167, RNF19A, RNF213, RNF5, RNF6, RNMT, RNPEP, RO60, ROCK1, ROCK2, RPAP1, RPE, RPGRIP1L, RPL37, RPN1, RPRD2, RPS24, RPS6KA3, RRBP1, RREB1, RRM1, RRM2, RSPRY1, RTCB, RTN4, RYBP, S100A4, S100A6, SACK1D, SACK1G, SACK1H, SACS, SAFB, SAMD4A, SAMHD1, SAP130, SARAF, SARDH, SARS1, SAT2, SAV1, SBNO1, SBNO2, SCAF11, SCAF8, SCD, SCP2, SCRN2, SDC4, SDHA, SEC23A, SEC24A, SEC31A, SECISBP2L, SEL1L, SELENOS, SEMA4B, SEMA7A, SEPHS2, SEPTIN10, SERPINB9, SERPINE1, SERPINF1, SETD1A, SETD1B, SETD2, SETD5, SETDB1, SETX, SEZ6L2, SF3B2, SF3B4, SFXN2, SFXN4, SGK1, SGPL1, SGSM2, SH3BGRL3, SH3BP2, SH3KBP1, SHC1, SHOC2, SIK2, SIN3A, SIN3B, SIRT1, SIRT2, SKIC3, SKIL, SKP2, SLC12A9, SLC17A9, SLC1A4, SLC1A5, SLC25A12, SLC25A36, SLC25A42, SLC25A46, SLC26A1, SLC26A11, SLC29A1, SLC29A4, SLC2A1, SLC2A3, SLC30A1, SLC30A6, SLC33A2, SLC35A5, SLC35B2, SLC35C1, SLC36A1, SLC37A3, SLC38A2, SLC39A10, SLC39A4, SLC39A6, SLC40A1, SLC45A3, SLC48A1, SLC4A1AP, SLC4A7, SLC67A1, SLC6A6, SLC7A5, SLC9A8, SLK, SMAD4, SMAD5, SMARCA5, SMCR8, SMG5, SMG6, SMOX, SMURF2, SMYD2, SMYD4, SMYD5, SNAPC4, SNRK, SNRNP200, SNRNP48, SNX2, SNX27, SOBP, SOCS6, SORBS1, SORL1, SORT1, SOX4, SP1, SP100, SP3, SPAG1, SPAG9, SPARC, SPDL1, SPECC1L, SPHK2, SPIDR, SPIRE1, SPOPL, SPR, SPRING1, SPRY4, SPTBN1, SQLE, SQOR, SQSTM1, SRBD1, SRM, SRRM1, SRRM2, SRRT, SRSF5, ST3GAL1, ST6GALNAC4, STAG2, STAM, STAM2, STAT1, STAT2, STAT3, STAT5B, STIM2, STK11, STK11IP, STK17A, STK17B, STRADB, STXBP4, SUCO, SUGT1, SULF2, SULT1A2, SUMF2, SUN1, SUPT5H, SUPT6H, SUSD2, SUV39H2, SVIL, SYVN1, TAF1, TANC1, TASOR2, TBC1D13, TBC1D2B, TBC1D4, TBC1D8, TBC1D8B, TBL1X, TCAF1, TCEAL4, TCF12, TCF20, TCF3, TCF7L2, TCIRG1, TCTN3, TEAD4, TECPR2, TEDC2, TEP1, TET3, TEX2, TEX261, TFB1M, TFR2, TGFBI, TGFBR2, TGM2, THAP4, THBS1, THUMPD1, THYN1, TIAL1, TIMM17B, TIMM22, TIMM44, TIMP1, TIMP2, TIPARP, TJP1, TLK1, TM9SF4, TMEM127, TMEM128, TMEM131L, TMEM177, TMEM184C, TMEM185B, TMEM203, TMEM209, TMEM219, TMEM230, TMEM268, TMEM33, TMEM50B, TMEM62, TMEM63B, TMEM68, TMEM87B, TMEM98, TNFRSF21, TNRC6A, TNRC6B, TNS1, TNS2, TNS3, TNS4, TOE1, TOMM70, TONSL, TOP2A, TOP2B, TOPBP1, TOR1AIP1, TOR3A, TPCN1, TPI1, TPX2, TRAF3IP2, TRAK1, TRAPPC9, TRIB1, TRIM11, TRIM24, TRIM25, TRIM27, TRIM32, TRIM33, TRIP11, TRMT61A, TROAP, TRPM7, TRUB1, TSC1, TSC2, TSFM, TSHZ1, TSLIG1, TSN, TSNAX, TSPYL2, TSPYL4, TSR2, TST, TTC1, TTC13, TTC17, TTC3, TTC38, TTI1, TTYH3, TUBB4B, TUBD1, TUBG2, TUBGCP2, TUBGCP6, TULP3, TUT7, TWF2, TXN, TXNL1, TXNRD1, TYMS, U2AF1, UACA, UBA2, UBAC1, UBASH3B, UBE2C, UBE2S, UBE2T, UBE2V2, UBE3B, UBE3C, UBN1, UBR2, UBR3, UBR4, UBXN2B, UBXN4, UBXN6, UCK1, UEVLD, UGP2, UMPS, UNC13D, UQCC1, UQCC6, URB2, USP20, USP24, USP28, USP31, USP33, USP36, USP47, USP48, USP54, USP9X, UTP20, UVRAG, VARS1, VAV2, VBP1, VCL, VCP, VCPIP1, VMP1, VPS13B, VPS13C, VPS16, VPS33A, VPS37B, VPS41, VPS4A, VPS54, VRK2, VSIG10L, WARS1, WASHC4, WDCP, WDFY1, WDFY3, WDR11, WDR12, WDR27, WDR33, WDR35, WDR5, WDR6, WEE1, WIPF2, WNK1, WNK2, WRAP53, WRAP73, WWC1, WWC3, WWP1, XPC, XPNPEP3, XRCC6, XRN1, XRN2, YARS1, YEATS2, YLPM1, YTHDF3, YWHAG, ZBED5, ZBTB17, ZBTB2, ZBTB26, ZBTB5, ZC3H11A, ZC3H12A, ZC3H13, ZC3H14, ZC3H7B, ZCCHC8, ZCCHC9, ZDHHC12, ZDHHC23, ZDHHC5, ZER1, ZFC3H1, ZFP36L2, ZFP91, ZFR, ZFYVE26, ZHX3, ZKSCAN5, ZKSCAN8, ZMIZ1, ZMYM1, ZMYM4, ZMYND8, ZNF106, ZNF148, ZNF160, ZNF277, ZNF281, ZNF282, ZNF292, ZNF335, ZNF37A, ZNF451, ZNF496, ZNF507, ZNF544, ZNF57, ZNF609, ZNF622, ZNF655, ZNF74, ZNF776, ZNF787, ZNF83, ZNFX1, ZRANB1

Column: oncotarget-08-111866-s003.xlsx-liver_tumor-Genes_in_dataset
Caption: (cancer over primary) which are involved in cancer and invasiveness and reverses these differences (**Supplementary Table 6**)
Genes (1664): AAMP, AASS, ABCA1, ABCA2, ABCC10, ABCC2, ABCC3, ABCC4, ABCC5, ABCC6, ABCD1, ABHD3, ABT1, ACAA1, ACAA2, ACAD9, ACADSB, ACADVL, ACO1, ACO2, ACOT7, ACOT8, ACP1, ACSL1, ACTB, ACTG1, ACTR10, ACTR1A, ACTR2, ACTR5, ACVR1B, ACYP2, ADAM17, ADAM19, ADAM9, ADARB1, ADD1, ADGRA3, ADH5, ADIPOR2, ADRA2C, AFDN, AFF1, AFF4, AGAP3, AGFG1, AGFG2, AGGF1, AGO2, AGO4, AGRN, AGTPBP1, AHCTF1, AHDC1, AHNAK, AIFM1, AIFM2, AIG1, AKAP13, AKAP8L, AKAP9, AKNA, AKR1B10, ALCAM, ALDH4A1, ALDH9A1, ALG8, ALMS1, AMER1, AMT, ANAPC16, ANGEL1, ANKIB1, ANKRA2, ANKRD10, ANKRD12, ANKRD17, ANKRD27, ANLN, ANP32B, ANP32E, ANTXR2, ANXA2, ANXA3, ANXA9, AP1G1, AP1G2, AP1M2, AP3D1, AP3S1, AP4E1, APC, APEX1, APOE, APOL1, ARAP1, AREL1, ARFGAP1, ARFGEF2, ARGLU1, ARHGAP21, ARHGAP35, ARHGDIA, ARHGEF11, ARHGEF12, ARHGEF2, ARHGEF28, ARHGEF3, ARHGEF40, ARID1A, ARID2, ARID4B, ARID5B, ARIH1, ARK2N, ARL4D, ARL6IP1, ARMC5, ARNT, ARPC1A, ARPC5, ARSD, ARSL, ARVCF, ASAH1, ASAP2, ASAP3, ASF1B, ASH1L, ASPH, ASPM, ASPSCR1, ASRGL1, ASS1, ATAD2, ATAD3B, ATAD5, ATAT1, ATF2, ATF5, ATF6, ATG16L1, ATG2B, ATG9A, ATIC, ATM, ATN1, ATP11A, ATP11B, ATP2A2, ATP5ME, ATP5PF, ATP6V0A1, ATRN, ATRX, ATXN2, ATXN7L3B, AURKA, AURKB, AVL9, AXIN1, AXIN2, AXL, B2M, B3GLCT, B4GALT5, BAG5, BAX, BAZ1A, BAZ2A, BAZ2B, BBS10, BCAR1, BCAS3, BCL2L12, BCL9L, BCR, BCS1L, BDP1, BHLHE40, BICRAL, BIRC5, BLTP1, BLTP2, BLTP3A, BLZF1, BMAL2, BMI1, BMPR2, BNIP2, BPTF, BRD10, BRD7, BRMS1L, BRWD1, BRWD3, BSDC1, BSG, BTAF1, BTBD1, BTBD7, BTRC, BUB1B, C11orf68, C1S, C2CD5, C3, C5, CACFD1, CACTIN, CACYBP, CAD, CAMK2G, CAMSAP3, CAMTA1, CAP2, CASD1, CASKIN2, CASP2, CAST, CAVIN1, CBFA2T2, CBX3, CBX6, CBX8, CC2D1A, CCAR1, CCDC12, CCDC138, CCDC82, CCDC92, CCN1, CCNA2, CCNB1, CCNB1IP1, CCND1, CCND3, CCNDBP1, CCNG1, CCNT1, CCNT2, CCT6A, CCT8, CDC20, CDC42BPA, CDC42BPB, CDC45, CDC73, CDCA3, CDH1, CDIN1, CDK2, CDK5, CDK5RAP1, CDKN1A, CDKN1B, CDKN3, CEBPB, CELSR2, CEMIP2, CENPA, CENPF, CENPV, CEP120, CEP164, CEP250, CEP350, CERT1, CES2, CFAP97, CFDP1, CHCHD10, CHD1L, CHD6, CHD7, CHDH, CHMP7, CHORDC1, CHTF18, CHTOP, CHUK, CIC, CIT, CKAP5, CKS1B, CLASP1, CLASP2, CLCC1, CLCN3, CLCN5, CLDN4, CLEC16A, CLIC1, CLINT1, CLK1, CLK3, CLMN, CLTC, CLU, CMTM6, CNDP2, CNNM2, CNOT1, CNOT4, CNOT9, COASY, COCH, COL16A1, COL18A1, COL1A1, COL9A2, COMT, COPG1, COPS5, COPS7A, COQ8A, COTL1, CPEB4, CPNE3, CREB3, CREB3L2, CRELD1, CRELD2, CRTC3, CRY1, CRYBG3, CSDE1, CSE1L, CSF1, CSGALNACT2, CSNK1E, CSNK1G1, CSNK2B, CTHRC1, CTNNA1, CTPS1, CTSA, CTSC, CTSD, CTTN, CUL5, CUL9, CUX1, CWF19L2, CYFIP2, DAAM1, DAG1, DALRD3, DAP3, DAPK1, DARS2, DAXX, DBI, DCAF8, DCBLD2, DCTN4, DCTPP1, DDX17, DDX27, DDX42, DECR1, DENND2B, DENND4C, DENND5B, DGCR6L, DHCR24, DHCR7, DHODH, DHRS7B, DICER1, DIDO1, DIP2A, DIP2B, DIS3, DIS3L2, DKC1, DLAT, DLG1, DLG5, DMD, DMKN, DMTN, DNAJA1, DNAJC10, DNAJC13, DNAJC15, DNAJC2, DNAJC4, DNM1L, DNMT3A, DNTTIP2, DOCK1, DOT1L, DPP4, DPP8, DPP9, DPY19L3, DPY19L4, DROSHA, DSN1, DST, DTNBP1, DTX3L, DTX4, DUSP11, DUSP3, DYNC1H1, DYNLL1, DYRK4, DZIP3, E2F1, ECI2, EEF1A1, EEF1E1, EEF2, EEF2K, EFCAB11, EFNB1, EFR3A, EGFR, EGLN1, EHBP1, EHBP1L1, EHMT2, EI24, EIF2AK2, EIF2AK4, EIF3A, EIF3E, EIF4B, EIF4G3, EIF5B, ELL2, EMC9, EML4, EMSY, ENAH, ENC1, ENDOD1, ENGASE, ENPP1, ENTPD6, EOGT, EPB41L1, EPHA2, EPHX2, EPRS1, EPS8L2, EPS8L3, ERAP1, ERAP2, ERBB2, ERBB3, ERBIN, ERRFI1, ESPN, ETV4, ETV5, EVPL, EXOC1, EXOC6B, EXOC8, EXOSC4, EXT2, EZH2, FAF1, FAH, FAM107B, FAM13B, FAM171A1, FAM193A, FAM20C, FAM217B, FARP1, FARP2, FARSA, FASN, FASTKD5, FAT1, FBXO2, FBXO21, FBXW7, FCGRT, FCHSD2, FER, FERRY3, FGFR1, FGFR4, FIG4, FKBP10, FKBP15, FKBP2, FLCN, FLNA, FLNB, FNBP4, FNDC3B, FNIP1, FNIP2, FOXJ2, FOXK1, FOXP1, FOXQ1, FOXRED1, FRAS1, FRYL, FSTL3, FXR1, FZR1, GADD45A, GALE, GAMT, GAPVD1, GARRE1, GAS2L3, GATAD2B, GBA2, GBE1, GCC2, GCFC2, GCLC, GCN1, GDE1, GDI2, GET1, GET3, GFM1, GIGYF1, GIGYF2, GLTP, GLUD1, GLUD2, GNA13, GNAQ, GNAS, GNL3, GNPNAT1, GNPTAB, GOLGA3, GOLGA4, GOLGB1, GOLIM4, GOLPH3, GOLPH3L, GON4L, GORASP2, GOT1, GPAA1, GPAM, GPATCH4, GPKOW, GPRC5C, GPT2, GPX2, GRB10, GRB2, GRPEL1, GSK3B, GSR, GSTK1, GSTO1, GTF3C5, GTF3C6, GTSE1, H3-5, H6PD, HADHA, HAGH, HAUS8, HBS1L, HCFC1, HDAC1, HDAC7, HDHD2, HDLBP, HEATR5B, HECTD1, HECTD4, HEG1, HELZ, HES6, HEXB, HGS, HIF1A, HIPK3, HIRA, HIVEP1, HK2, HLA-C, HLA-E, HLTF, HMGA2, HMGB1, HMGCR, HMGCS1, HMGXB3, HNRNPA1, HNRNPA2B1, HNRNPAB, HNRNPK, HNRNPM, HNRNPUL1, HNRNPUL2, HOOK3, HPN, HPS3, HPS5, HS2ST1, HSP90AA1, HSPA5, HSPBP1, HSPD1, HSPG2, HTATSF1, HTRA2, HUWE1, IARS1, IARS2, ICAM1, ICE1, ICE2, ID3, IDE, IDH1, IFITM3, IFNAR1, IFNGR1, IFRD1, IFT122, IFT52, IFT74, IFT81, IGF1R, IGF2, IGF2R, IGFBP2, IGHMBP2, IGSF8, IL6R, IL6ST, ILF2, ILKAP, IMPDH2, INF2, ING5, INPP4A, INPP5D, INPP5F, INSR, INTS1, INTS2, INTS6, IPO7, IPO8, IQGAP1, IQGAP2, IQGAP3, IRGQ, ITGB5, ITPR2, ITPR3, ITPRID2, IVD, IVNS1ABP, JAK1, JARID2, JDP2, JMJD1C, JMY, JUN, KANK1, KANSL2, KAT6A, KAT6B, KAT8, KATNIP, KBTBD7, KDM3B, KDM4B, KDM5C, KDM6B, KHDC4, KHNYN, KIAA0319L, KIAA1217, KIAA1671, KIDINS220, KIF15, KIF16B, KIF20B, KIF21A, KIF23, KIF3C, KIF4A, KIFC1, KLF10, KLF13, KLHDC2, KLHDC8B, KLHL36, KMT2A, KMT2C, KMT2D, KMT2E, KMT5A, KNL1, KNTC1, KPNA6, KPNB1, KRAS, KREMEN1, KRT10, KTN1, L3MBTL2, LAMA5, LAMB1, LAMC1, LAMTOR2, LARP1B, LARP4B, LARS1, LATS1, LATS2, LBR, LDHA, LETM1, LGALS3, LHFPL2, LIPA, LMAN1, LMNA, LMNB2, LONP1, LPP, LRCH3, LRIG3, LRP1, LRP3, LRP5, LRP6, LRP8, LRPAP1, LRPPRC, LRRC1, LRRC42, LRRC47, LRRC59, LRRC61, LRRC8B, LRRC8D, LRRFIP1, LRSAM1, LSG1, LSM5, LYAR, LYPLA1, LYRM1, MACROH2A1, MAD1L1, MAGI1, MALT1, MAML1, MAN1A1, MAN2A1, MAOB, MAP1LC3B, MAP1S, MAP2K3, MAP2K7, MAP3K11, MAP4K3, MAP4K4, MAP7D1, MAPDA, MAPK12, MAPK6, MAPK8, MAPK8IP3, MAPRE1, MARCHF6, MARF1, MARK4, MAST2, MAST3, MAT2A, MAVS, MBD2, MBD3, MBD5, MBD6, MBIP, MBP, MCCC2, MCM3, MCM3AP, MCM4, MCM6, MCM7, MCPH1, MCUR1, MDH1, MDM2, MDN1, MEAF6, MED13, MED13L, MED16, MED24, MEF2A, MEGF8, MEGF9, MERTK, MET, MEX3C, MFN2, MGAT1, MGAT5, MGME1, MGMT, MGRN1, MIA3, MICAL2, MICAL3, MIER1, MINK1, MISO1, MLH1, MLXIP, MLXIPL, MMAB, MMP14, MMUT, MON2, MORC2, MPHOSPH9, MPI, MPZL3, MRAS, MRFAP1, MRNIP, MRPL43, MRPL9, MRPS18A, MRPS28, MRPS35, MRTFA, MRTFB, MSH3, MSH6, MSI2, MST1, MT2A, MTA2, MTCL1, MTHFD1, MTHFD1L, MTMR3, MTNAP1, MTOR, MTR, MTSS2, MTX3, MVD, MYADM, MYBBP1A, MYC, MYCBP2, MYH10, MYO10, MYO1C, MYO1E, MYO5B, MYO5C, MYO6, MYRF, N4BP2L2, NAA15, NAA25, NAB1, NACA, NAGLU, NAP1L4, NARF, NASP, NAT10, NAV2, NBEAL2, NBN, NBR1, NCAPD3, NCAPG, NCBP1, NCEH1, NCKAP5L, NCLN, NCMAP, NCOA2, NCOA3, NCOA6, NCOA7, NCOR1, NCOR2, NCS1, NDRG1, NDRG2, NDST1, NDUFA10, NDUFB11, NEDD4, NEK6, NENF, NES, NF1, NFAT5, NFATC3, NFIX, NFKB1, NFKBIE, NFKBIL1, NFRKB, NHSL1, NHSL3, NIBAN2, NIPA1, NKD1, NLK, NME1, NOA1, NOL10, NOP16, NOP56, NOP58, NOTUM, NPAT, NPC1, NPLOC4, NPM1, NQO1, NQO2, NR1D1, NR2F6, NRF1, NSD2, NSD3, NT5E, NUB1, NUCB2, NUFIP1, NUFIP2, NUMA1, NUP188, NUP205, NUP210, NUP37, NUP58, NUP85, NUP98, NXPE3, OCLN, ODC1, OGA, OGDH, OGFOD3, OGT, ORAI3, ORC6, OS9, OSBPL11, OSBPL2, OSBPL8, OSGIN1, OSGIN2, OXR1, P4HB, PA2G4, PAAF1, PABPC1L, PACS2, PAICS, PALLD, PAM, PAN2, PAN3, PANK2, PANK3, PAPOLA, PARD3, PARP1, PARP10, PARP14, PATJ, PAWR, PAXBP1, PBXIP1, PCCA, PCIF1, PCK2, PCSK6, PCYT2, PDCD11, PDHA1, PDIA4, PDS5A, PEAK1, PEX1, PEX16, PEX26, PEX5, PFAS, PFKFB2, PFKL, PFKP, PFN1, PGM1, PHC3, PHF20, PHF20L1, PHF3, PHF8, PHGDH, PHIP, PHLDA1, PHLDB1, PIAS3, PIAS4, PIBF1, PIDD1, PIEZO1, PIK3CA, PIK3CB, PIK3R1, PIKFYVE, PITPNB, PITPNM1, PITRM1, PKD2, PKN2, PKP4, PLCG1, PLD1, PLD3, PLEC, PLEKHA7, PLEKHG2, PLEKHO1, PLK1, PLK2, PLOD3, PLS1, PLXNA1, PLXNB1, PML, PMPCA, PMVK, PNISR, PNRC1, POC1B, POGK, POGZ, POLA1, POLDIP3, POLR1B, POLR2F, POLR2M, POLR3B, POLR3D, POP1, POR, POT1, PPA2, PPARA, PPFIBP1, PPID, PPIL1, PPM1G, PPM1H, PPOX, PPP1R15B, PPP1R21, PPP1R37, PPP1R9A, PPP2CA, PPP2R1A, PPP2R1B, PPRC1, PRC1, PRDM2, PRELID1, PREPL, PRKAB2, PRKAR1A, PRKD3, PRKDC, PROSER1, PRP4K, PRPF3, PRPF38B, PRPF6, PRPF8, PSAP, PSD4, PSEN1, PSKH1, PSMC2, PSMC5, PSMD11, PSMD12, PSMD14, PSMD2, PSMD4, PSPH, PTAR1, PTER, PTGR3, PTOV1, PTP4A3, PTPN1, PTPN2, PTPN21, PTPRA, PTPRF, PTPRG, PTPRS, PTPRU, PTRH2, PTTG1, PUDP, PUF60, PYGL, QRICH1, R3HDM1, RAB14, RAB23, RAB33B, RAB3GAP1, RAB3GAP2, RAB40B, RAB4A, RAB8B, RABGAP1L, RABGGTB, RAD21, RAD50, RAF1, RALA, RALGAPB, RALGPS2, RALY, RAN, RANBP2, RANBP6, RAP1GAP2, RAPGEF1, RAPGEF2, RARS2, RASA1, RASA2, RASAL2, RASSF1, RBAK, RBBP4, RBBP6, RBFA, RBL2, RBM10, RBM12B, RBM14, RBM22, RBM26, RBM33, RBPJ, RC3H2, RCBTB1, RCL1, RCOR1, RCOR3, RECQL, RECQL5, REEP2, RELA, RELCH, RER1, REST, RETSAT, RFC2, RFC3, RFK, RFX5, RGL2, RGMB, RGP1, RHBDD2, RHOBTB1, RHPN2, RIC8B, RICTOR, RIGI, RIOK2, RIOK3, RIPK1, RIPK2, RMDN1, RNF130, RNF167, RNF19A, RNF213, RNF5, RNF6, RNMT, RNPEP, RO60, ROCK1, ROCK2, RPAP1, RPE, RPGRIP1L, RPL37, RPN1, RPRD2, RPS24, RPS6KA3, RRBP1, RREB1, RRM1, RRM2, RSPRY1, RTCB, RTN4, RYBP, S100A4, S100A6, SACK1D, SACK1G, SACK1H, SACS, SAFB, SAMD4A, SAMHD1, SAP130, SARAF, SARDH, SAT2, SAV1, SBNO1, SBNO2, SCAF11, SCAF8, SCD, SCP2, SCRN2, SDC4, SDHA, SEC23A, SEC24A, SEC31A, SECISBP2L, SEL1L, SELENOS, SEMA4B, SEMA7A, SEPHS2, SEPTIN10, SERPINB9, SERPINE1, SERPINF1, SETD1A, SETD1B, SETD2, SETD5, SETDB1, SETX, SEZ6L2, SF3B2, SF3B4, SFXN2, SFXN4, SGK1, SGPL1, SGSM2, SH3BGRL3, SH3BP2, SH3KBP1, SHC1, SHOC2, SIK2, SIN3A, SIN3B, SIRT1, SIRT2, SKIC3, SKIL, SKP2, SLC12A9, SLC17A9, SLC1A4, SLC1A5, SLC25A12, SLC25A36, SLC25A42, SLC25A46, SLC26A1, SLC26A11, SLC29A1, SLC29A4, SLC2A1, SLC2A3, SLC30A1, SLC30A6, SLC33A2, SLC35A5, SLC35B2, SLC35C1, SLC36A1, SLC37A3, SLC38A2, SLC39A10, SLC39A4, SLC39A6, SLC40A1, SLC45A3, SLC48A1, SLC4A1AP, SLC4A7, SLC67A1, SLC6A6, SLC7A5, SLC9A8, SLK, SMAD4, SMAD5, SMARCA5, SMCR8, SMG5, SMG6, SMOX, SMURF2, SMYD2, SMYD4, SMYD5, SNAPC4, SNRK, SNRNP200, SNRNP48, SNX2, SNX27, SOBP, SOCS6, SORBS1, SORL1, SORT1, SOX4, SP1, SP100, SP3, SPAG1, SPAG9, SPARC, SPDL1, SPECC1L, SPHK2, SPIDR, SPIRE1, SPOPL, SPR, SPRING1, SPRY4, SPTBN1, SQLE, SQOR, SQSTM1, SRBD1, SRM, SRRM1, SRRM2, SRRT, SRSF5, ST3GAL1, ST6GALNAC4, STAG2, STAM, STAM2, STAT1, STAT2, STAT3, STAT5B, STIM2, STK11, STK11IP, STK17A, STK17B, STRADB, STXBP4, SUCO, SUGT1, SULF2, SULT1A2, SUMF2, SUN1, SUPT5H, SUPT6H, SUSD2, SUV39H2, SVIL, SYVN1, TAF1, TANC1, TASOR2, TBC1D13, TBC1D2B, TBC1D4, TBC1D8, TBC1D8B, TBL1X, TCAF1, TCEAL4, TCF12, TCF20, TCF3, TCF7L2, TCIRG1, TCTN3, TEAD4, TECPR2, TEDC2, TEP1, TET3, TEX2, TEX261, TFB1M, TFR2, TGFBI, TGFBR2, TGM2, THAP4, THBS1, THUMPD1, THYN1, TIAL1, TIMM17B, TIMM22, TIMM44, TIMP1, TIMP2, TIPARP, TJP1, TLK1, TM9SF4, TMEM127, TMEM128, TMEM131L, TMEM177, TMEM184C, TMEM185B, TMEM203, TMEM209, TMEM219, TMEM230, TMEM268, TMEM33, TMEM50B, TMEM62, TMEM63B, TMEM68, TMEM87B, TMEM98, TNFRSF21, TNRC6A, TNRC6B, TNS1, TNS2, TNS3, TNS4, TOE1, TOMM70, TONSL, TOP2A, TOP2B, TOPBP1, TOR1AIP1, TOR3A, TPCN1, TPI1, TPX2, TRAF3IP2, TRAK1, TRAPPC9, TRIB1, TRIM11, TRIM24, TRIM25, TRIM27, TRIM32, TRIM33, TRIP11, TRMT61A, TROAP, TRPM7, TRUB1, TSC1, TSC2, TSFM, TSHZ1, TSLIG1, TSN, TSNAX, TSPYL2, TSPYL4, TSR2, TST, TTC1, TTC13, TTC17, TTC3, TTC38, TTI1, TTYH3, TUBB4B, TUBD1, TUBG2, TUBGCP2, TUBGCP6, TULP3, TUT7, TWF2, TXN, TXNL1, TXNRD1, TYMS, UACA, UBA2, UBAC1, UBASH3B, UBE2C, UBE2S, UBE2T, UBE2V2, UBE3B, UBE3C, UBN1, UBR2, UBR3, UBR4, UBXN2B, UBXN4, UBXN6, UCK1, UEVLD, UGP2, UMPS, UNC13D, UQCC1, UQCC6, URB2, USP20, USP24, USP28, USP31, USP33, USP36, USP47, USP48, USP54, USP9X, UTP20, UVRAG, VARS1, VAV2, VBP1, VCL, VCP, VCPIP1, VMP1, VPS13B, VPS13C, VPS16, VPS33A, VPS37B, VPS41, VPS4A, VPS54, VRK2, VSIG10L, WARS1, WASHC4, WDCP, WDFY1, WDFY3, WDR11, WDR12, WDR27, WDR33, WDR35, WDR5, WDR6, WEE1, WIPF2, WNK1, WNK2, WRAP53, WRAP73, WWC1, WWC3, WWP1, XPC, XPNPEP3, XRCC6, XRN1, XRN2, YARS1, YEATS2, YLPM1, YTHDF3, YWHAG, ZBED5, ZBTB17, ZBTB2, ZBTB26, ZBTB5, ZC3H11A, ZC3H12A, ZC3H13, ZC3H14, ZC3H7B, ZCCHC8, ZCCHC9, ZDHHC12, ZDHHC23, ZDHHC5, ZER1, ZFC3H1, ZFP36L2, ZFP91, ZFR, ZFYVE26, ZHX3, ZKSCAN5, ZKSCAN8, ZMIZ1, ZMYM1, ZMYM4, ZMYND8, ZNF106, ZNF148, ZNF160, ZNF277, ZNF281, ZNF282, ZNF292, ZNF335, ZNF37A, ZNF451, ZNF496, ZNF507, ZNF544, ZNF57, ZNF609, ZNF622, ZNF655, ZNF74, ZNF776, ZNF787, ZNF83, ZNFX1, ZRANB1
